Source: Rummagene, which extracts columns of genes from supplementary tables. Genes are given as human symbols even where the study used another organism, and not in the table's order.

Genes (9): BECN1 ATG14 ATG5 ATG10 ATG7 ATG12 ATG3 ATG16L1 ULK1
Column: main.nxml-Table_1-Gene_name

Paper: PMC11786760
